Source: Rummagene, which extracts columns of genes from supplementary tables. Genes are given as human symbols even where the study used another organism, and not in the table's order.

Genes (19): ALKBH5, CCNB1, CCNB2, CCNE2, CDK1, FOXM1, FTO, IGF2BP1, IGF2BP2, IGF2BP3, METTL14, METTL3, VDAC3, WTAP, YTHDC1, YTHDC2, YTHDF1, YTHDF2, YTHDF3
Column: 41598_2024_Article_75033.nxml-Table_1-Gene

Paper: PMC11461877
